Gene lists read by software from the paper's tables and supplementary files (Rummagene). Names were converted to human gene symbols, whatever the organism studied; row order is not kept.

Genes (352): ABCB1, ABCC1, ABCC2, ABCG2, ACHE, ACP1, ADORA1, ADORA2A, ADORA3, ADRA1A, ADRA1B, ADRA1D, ADRA2A, ADRA2B, ADRA2C, ADRB1, ADRB2, ADRB3, AGA, AGTR2, AHR, AKR1A1, AKR1B1, AKR1B10, AKR1C1, AKR1C2, AKR1C3, AKR1C4, AKT1, ALB, ALDH1A1, ALOX12, ALOX15, ALOX15B, ALOX5, ALPI, AMY1A, AMY1B, AMY1C, AOX1, APEX1, APP, AR, ATAD5, ATG4B, ATXN2, AVPR1A, AVPR1B, AVPR2, BACE1, BCHE, BCL2, BCL2L1, BDKRB2, BLM, BRSK1, CA1, CA12, CA13, CA14, CA2, CA3, CA4, CA5A, CA5B, CA6, CA7, CA9, CALCR, CALM1, CAMK2B, CASP1, CASP3, CASP7, CBR1, CBR3, CBX1, CCKAR, CCNB1, CCNB2, CCR2, CCR4, CCR5, CD38, CD81, CDC25B, CDK1, CDK2, CDK4, CDK5, CDK6, CES1, CES2, CHEK1, CHRM1, CHRM2, CHRM3, CHRM4, CHRM5, CNR1, CSNK2A1, CTRB1, CTRC, CTSG, CXCR1, CXCR2, CYP17A1, CYP19A1, CYP1A1, CYP1A2, CYP1B1, CYP2A6, CYP2C19, CYP2C8, CYP2C9, CYP2D6, CYP2E1, CYP3A4, CYSLTR1, DCXR, DHCR7, DNM1, DPP4, DRD1, DRD2, DRD3, DRD4, DRD5, DYRK1A, EBP, EDNRA, EGFR, EGLN1, EHMT2, ELANE, EPAS1, ERBB2, ESR1, ESR2, F2, FEN1, FLT1, FLT3, FYN, G6PD, GAA, GALK1, GAPDH, GBA1, GFER, GLA, GLO1, GLS, GMNN, GNAS, GPBAR1, GPR35, GRIK1, GSK3B, GSR, GUSB, HCAR2, HDAC1, HDAC3, HDAC4, HDAC5, HDAC6, HIF1A, HIF1AN, HMGCR, HPGD, HRH1, HRH2, HSD11B1, HSD11B2, HSD17B1, HSD17B10, HSD17B2, HSF1, HSP90AA1, HSP90AB1, HSPA5, HSPB1, HTR1A, HTR1D, HTR2A, HTR2B, HTR2C, HTR3A, HTR5A, HTR6, HTR7, IDH1, KARS1, KAT2A, KCNH2, KDM4E, KMT2A, LCK, LMNA, MAOA, MAOB, MAPK1, MAPK10, MAPK11, MAPK12, MAPK13, MAPK14, MAPK3, MAPK8, MAPK9, MAPKAPK2, MAPKAPK5, MAPT, MBNL1, MC3R, MC4R, MC5R, MCL1, MDM2, ME3, MITF, MMP1, MMP12, MMP13, MMP2, MMP3, MMP9, MPHOSPH8, MPO, MYLK, NAAA, NCOR2, NEU2, NFE2L2, NFKB1, NFKB2, NOX4, NPSR1, NPY1R, NPY2R, NR1H3, NR1H4, NR2E3, NR3C1, NT5E, ODC1, OPRD1, OPRK1, OPRM1, OXTR, P4HB, PDE5A, PDK1, PGR, PIK3CA, PIK3R1, PIM1, PIN1, PLA2G1B, PLA2G2A, PLA2G2D, PLA2G2E, PLA2G2F, PLA2G7, PLK1, PMP22, POLB, POLH, POLI, POLK, PPARA, PPARG, PPP3CA, PREP, PRKCA, PRSS1, PTAFR, PTGS1, PTGS2, PTPN1, PTPN2, PTPN6, PTPRA, PTPRB, PTPRC, PTPRE, PTPRF, PYGM, RAD52, RECQL, RELA, RGS4, RPS6KA3, RPS6KA5, RPS6KB1, RUNX1, SENP6, SENP7, SENP8, SGK1, SGK2, SHH, SIGMAR1, SLC22A1, SLC22A2, SLC22A8, SLC6A2, SLC6A3, SLC6A4, SLCO1B1, SLCO1B3, SLCO2B1, SMAD3, SMN1, SMN2, SORD, SP1, SRC, STAT6, TACR1, TACR2, TBXAS1, TDP1, THRB, TLR4, TLR9, TOP1, TOP2A, TOP2B, TP53, TRPV2, TRPV4, TSHR, TUBA1B, TUBB1, TUBB2B, TYR, UGT1A1, UGT1A10, UGT1A4, UGT1A6, UGT1A8, UGT1A9, UGT2A1, UGT2B15, UGT2B17, USP1, USP2, VIPR1, XDH, XPO1
Column: 7802639.f5.xlsx-Sheet1-Table_S5_Topological_features_of_all_nodes_in_the_compound-compound_target_network; 7802639.f3.xlsx-Sheet1-Unnamed_3
Caption: Table S5: topological features of all nodes in the compound-compound target network  Click here for additional data file

Genes (158): ABCB1, AEN, AHSA1, AKT1, APC, ASS1, AXIN1, AXIN2, BAX, BCL2, BRCA1, CAD, CALM1, CALM2, CAMK2A, CAMK2B, CASP10, CCNA1, CCNA2, CCNB1, CCNB2, CCND1, CCND3, CCNE1, CCNH, CD55, CDA, CDC37, CDC6, CDH1, CDK2, CDK7, CDKN1A, CDKN1B, CHTF18, CPS1, CRMP1, CTNNB1, CXCL8, CYP2A6, CYP3A4, CYP3A5, DHFR, DHODH, DPYD, DPYS, DPYSL2, DPYSL3, DPYSL4, DPYSL5, EGF, EGFR, ENOSF1, ERBB2, ERCC1, ERCC2, ERCC3, ERCC4, FEN1, FGF1, FGF10, FGF12, FGFR2, FLT1, FLT4, FOXO1, FOXO3, GAST, GSTM1, GSTP1, GSTT1, GTF2B, GTF2E1, GTF2E2, GTF2F1, GTF2F2, GTF2H1, GTF2H2, GTF2H3, GTF2H4, GTF2H5, HGF, HSP90AA1, HSP90AB1, HSP90B1, IGFBP3, IL1B, IL1RN, IRF1, KCNQ1, KDR, KRAS, LIG1, MAPK1, MCM5, MDM2, MET, MLH1, MNAT1, MSH2, MSH3, MSH6, MTHFR, MTOR, MTR, MUTYH, NOS3, NQO1, PCNA, PGF, PIK3CA, PIK3CB, PIK3CD, PIK3CG, PMS2, POLD1, POLD2, POLD3, POLH, POLI, POLR2F, PPP3CA, PTGES3, PTGS2, RAF1, REV1, RFC1, RFC2, RFC3, RFC4, RFC5, RRM1, RRM2, RRM2B, S100A8, SCN10A, SCN1A, SCN5A, SOD2, SOD3, SPARC, SPTAN1, STIP1, SUGT1, TOP1, TOP2A, TP53, TTC12, TTC28, TTC31, TYMP, TYMS, UMPS, VEGFA, VEGFC, XPA, XRCC1, XRCC3
Column: 7802639.f7.xlsx-Sheet1-Table_S7_Topological_features_of_all_nodes_in_the_PPI_network_of_GC_targets
Caption: Table S7: topological features of all nodes in the PPI network of GC targets  Click here for additional data file

Genes (409): ABCB1, ABCC1, ABCC2, ABCG2, ACHE, ACP1, ADORA1, ADORA2A, ADORA3, ADRA1A, ADRA1B, ADRA1D, ADRA2A, ADRA2B, ADRA2C, ADRB1, ADRB2, ADRB3, AGA, AGTR2, AHR, AHSA1, AKR1A1, AKR1B1, AKR1B10, AKR1C1, AKR1C2, AKR1C3, AKR1C4, AKT1, ALB, ALDH1A1, ALOX12, ALOX15, ALOX15B, ALOX5, AMY1A, AMY1B, AMY1C, ANAPC10, ANAPC4, AOX1, APEX1, APP, AR, ATAD5, ATR, AVPR1A, AVPR1B, AVPR2, BACE1, BCHE, BCL2, BCL2L1, BCL2L11, BDKRB2, BLM, BRSK1, BUB1, BUB1B, CA2, CA9, CALCR, CALM1, CALM2, CAMK2A, CAMK2B, CAMK2D, CASP1, CASP3, CASP7, CBR1, CBR3, CCKAR, CCNA1, CCNA2, CCNB1, CCNB2, CCND1, CCND3, CCNE1, CCR2, CCR4, CCR5, CD38, CDC16, CDC20, CDC23, CDC25B, CDC25C, CDC27, CDC37, CDC45, CDC6, CDK1, CDK2, CDK3, CDK4, CDK5, CDK5R1, CDK6, CDKN1B, CDT1, CES1, CES2, CHEK1, CHRM1, CHRM2, CHRM3, CHRM4, CHRM5, CKS1B, CKS2, CNR1, CSNK2A1, CTRB1, CTRC, CTSG, CXCR1, CXCR2, CYP17A1, CYP19A1, CYP1A1, CYP1A2, CYP1B1, CYP2A6, CYP2C19, CYP2C8, CYP2C9, CYP2D6, CYP2E1, CYP3A4, CYSLTR1, DCXR, DHCR7, DNM1, DPP4, DRD1, DRD2, DRD3, DRD4, DRD5, DYRK1A, E2F1, EBP, EDNRA, EGF, EGFR, EGLN1, EHMT2, ELANE, ENO1, EPAS1, ERBB2, ESR1, ESR2, F2, FEN1, FGF12, FLT1, FLT3, FOS, FOXO1, FOXO3, FYN, G6PD, GAA, GALK1, GAPDH, GLA, GLO1, GLS, GMNN, GNAS, GPBAR1, GSK3B, GSR, GUSB, HCAR2, HDAC1, HDAC3, HDAC4, HDAC5, HDAC6, HIF1A, HIF1AN, HPGD, HRH1, HRH2, HSD11B1, HSD11B2, HSD17B1, HSD17B2, HSF1, HSP90AA1, HSP90AB1, HSP90B1, HSPA5, HSPB1, HTR1A, HTR1D, HTR2A, HTR2B, HTR2C, HTR3A, HTR5A, HTR6, HTR7, JUN, KAT2A, KCNH2, KDR, KMT2A, LCK, LIG1, LY96, MAD2L1, MAOA, MAOB, MAPK1, MAPK10, MAPK11, MAPK12, MAPK13, MAPK14, MAPK3, MAPK8, MAPK9, MAPKAPK2, MAPKAPK5, MAPT, MC3R, MC4R, MC5R, MCL1, MCM2, MCM3, MCM4, MCM5, MCM6, MCM7, MCM8, MCMBP, MDM2, ME3, MITF, MLST8, MMP1, MMP13, MMP14, MMP2, MMP3, MMP9, MPO, MSH6, MTOR, MYLK, NCOA2, NCOR2, NEU2, NFE2L2, NFKB1, NFKB2, NFKBIA, NOS3, NOX4, NPSR1, NPY1R, NPY2R, NR1H3, NR1H4, NR3C1, NT5E, ODC1, OPRD1, OPRK1, OPRM1, ORC1, ORC2, ORC3, ORC4, ORC5, OXTR, P4HB, PCNA, PDE5A, PDK1, PGK1, PGR, PIK3CA, PIK3CB, PIK3CD, PIK3CG, PIK3R1, PIN1, PKLR, PKM, PLA2G1B, PLA2G2A, PLA2G2E, PLA2G2F, PLA2G7, PLK1, POLB, POLD1, POLD2, POLD3, POLH, POLI, POLK, PPARA, PPARG, PPP3CA, PPP3R1, PRKCA, PRSS1, PTAFR, PTGES3, PTGS1, PTGS2, PTPN1, PTPN2, PTPN6, PTPRA, PTPRC, PTPRF, PTTG1, PYGM, RAD51, RAD52, RB1, RECQL, RELA, REV1, RFC1, RFC2, RFC3, RFC4, RFC5, RICTOR, RPA1, RPS6KA3, RPS6KA5, RPS6KB1, RPTOR, RUNX1, SCN10A, SCN5A, SERPINC1, SGK1, SGK2, SHH, SIGMAR1, SKP1, SLC22A2, SLC22A8, SLC6A3, SLC6A4, SLCO1B1, SLCO1B3, SMAD3, SMN1, SMN2, SORD, SP1, SPTAN1, SRC, STAT6, STIP1, SUGT1, TACR1, TACR2, TBXAS1, TDP1, THRB, TIMP1, TIMP2, TLR4, TLR9, TOP1, TOP2A, TOP2B, TP53, TPI1, TRAF6, TRPV4, TSHR, TUBA1B, TUBB1, TUBB2B, TYR, UGT1A1, UGT1A10, UGT1A4, UGT1A6, UGT1A8, UGT1A9, UGT2A1, UGT2B15, UGT2B17, USP1, USP12, USP2, VEGFA, VIPR1, WDR48, XDH, XIAP, XPO1
Column: 7802639.f6.xlsx-Sheet1-Table_S6_Topological_features_of_all_nodes_in_the_PPI_network_of_compound_target
Caption: Table S6: topological features of all nodes in the PPI network of compound target  Click here for additional data file

Genes (68): ABCB1, AHSA1, AKT1, BCL2, CALM1, CALM2, CAMK2A, CAMK2B, CCNA1, CCNA2, CCNB1, CCNB2, CCND1, CCND3, CCNE1, CDC37, CDC6, CDK2, CDKN1B, CYP2A6, CYP3A4, EGF, EGFR, ERBB2, FEN1, FGF12, FLT1, FOXO1, FOXO3, HSP90AA1, HSP90AB1, HSP90B1, KDR, LIG1, MAPK1, MCM5, MDM2, MSH6, MTOR, NOS3, PCNA, PIK3CA, PIK3CB, PIK3CD, PIK3CG, POLD1, POLD2, POLD3, POLH, POLI, PPP3CA, PTGES3, PTGS2, REV1, RFC1, RFC2, RFC3, RFC4, RFC5, SCN10A, SCN5A, SPTAN1, STIP1, SUGT1, TOP1, TOP2A, TP53, VEGFA
Column: 7802639.f8.xlsx-Sheet1-Table_S8_Topological_features_of_all_nodes_in_the_PPI_network_of_targets_for_HDW_against_GC
Caption: Table S8: topological features of all nodes in the PPI network of targets for HDW against GC  Click here for additional data file

Genes (66): ABCB1, AEN, APC, BAX, BCL2, BRCA1, CASP10, CD55, CDA, CDH1, CTNNB1, CXCL8, CYP2A6, CYP3A4, CYP3A5, DPYD, EGFR, ENOSF1, ERBB2, ERCC1, ERCC2, FGFR2, FLT1, FLT4, GAST, GCKR, GPR119, GSTM1, GSTP1, GSTT1, HSP90AA1, IGF2BP2, IGFBP3, IL1B, IL1RN, IRF1, KCNQ1, KDR, KLF6, KRAS, MAPK1, MET, MTHFR, MUC2, MUTYH, NOS3, NQO1, PCNA, PIK3CA, PON1, PTGS2, RRM2, S100A8, SCN1A, SOD2, SOD3, SPARC, TCEAL1, TOP1, TOP2A, TP53, TYMP, TYMS, VEGFA, XRCC1, XRCC3
Column: 7802639.f4.xlsx-Sheet1-Table_S4_Known_gastric_cancer-related_targets
Caption: Table S4: known gastric cancer-related targets  Click here for additional data file

Paper: PMC5954954
